Paper: PMC10828685
Gene lists read by software from the paper's tables and supplementary files (Rummagene). Names were converted to human gene symbols, whatever the organism studied; row order is not kept.

Column: mmc4.xlsx-Table_S3-Unnamed_7; mmc4.xlsx-Table_S3-Unnamed_8
Genes (182): RBM14-RBM4, MAGOHB, HDAC7, TRA2A, AKIRIN1, ZNF28, NLGN4Y, ST3GAL2, SOCS4, XPO4, DLG3, FLAD1, SHMT1, NFAT5, ETS2, MPRIP, HNRNPC, PRPF39, RAD54B, ZNF678, SNX5, TXNL1, SREK1, ARGLU1, UHRF2, FOXN3, MRPL32, SPG7, OTUD6B, PTCD3, HAPLN3, PTRH2, RO60, TRA2B, USP28, TCERG1, RGPD5, EZH2, SRRT, PSAT1, ACACA, USP44, UNC5D, CFDP1, DDX50, LPAR2, RBM3, CLK4, PRPF3, MGME1, XPNPEP3, GTPBP1, ZNF83, CTNND1, TRMT1, MAPKAP1, ELP6, CDK4, JPT1, WDR73, EIF4A2, PSME3IP1, NAA16, WNK1, ZNF519, EEF1D, LRR1, DHX9, RPE, EPB41L3, SLC25A16, DTYMK, ANKRD10, AKR1A1, RGMA, ZNF267, KXD1, DENND5A, GTF3C2, UPF3A, RPS2, CKB, RMP64, ERCC8, BSCL2, BBLN, MSANTD3, C1orf52, RFC5, SRD5A1, DNAJC10, AKAP8L, ZNF655, HMGN1, TMBIM4, DOT1L, SMARCD1, SMC6, LCK, ZNF273, METTL14, TCOF1, ZNF550, SIRT1, FBXO44, AXIN2, ACTB, NUP50, SRSF6, TMEM260, ASRGL1, NAA25, SRSF7, SLC37A4, ARHGEF9, ENTREP1, POFUT2, VDAC2, MRM2, EIF4G2, FNBP4, RAP1B, FOXK2, POLDIP3, HNRNPH3, BARD1, TIMM8B, ABI2, FGFR2, ARMC6, SORBS1, DCAF8, BRAT1, ZNF616, RTN3, CD24, SRSF3, CEP78, ZFAND5, CDIN1, RBM47, ZNF142, METTL22, DPH5, GUSB, PGS1, NDUFV3, MEGF8, LCORL, ARSK, DDX39A, FAM221A, SMAD4, TCEAL8, PRKAB1, RABGGTB, MFF, IST1, HBS1L, PPP2R5E, CGGBP1, AIMP2, FAF1, NPTN, NDUFV1, RPS24, HNRNPH1, UBA1, TSNAX, ESPL1, ZMYND8, LUC7L, BLOC1S6, KDM4C, ZNG1B, GLUL, HSPA8, SPDL1, LRIF1, FCGRT, SEC24D, TRMO

Column: mmc4.xlsx-Table_S3-Unnamed_16
Genes (202): HNRNPC, PHF23, MANSC1, MTHFD2, TMEM97, LAMTOR3, OARD1, LITAF, TMEM59, SRI, PCNX4, DLG1, DMAC2L, ZNF207, PLXDC2, RAN, DST, STAG2, EMC10, UCHL5, ATP5MG, MORF4L1, RAB5B, EIF3H, GSTO2, LMBR1, NBPF9, LMAN2, ZNF639, CC2D1B, MCF2L, WAC, MECP2, ANP32A, CMC2, MYL9, PFKM, NLN, ARPP19, VPS35, VWA1, TGIF1, FOXP4, UBE3A, ANAPC7, ACO1, TNFAIP8, BTD, PSEN1, ADAM10, SMAD2, RER1, SLC35A3, TBPL1, PALS2, SPATS2L, FXR1, ATP5MC3, ARNT, NDUFA9, PEX26, SNRPG, ZMIZ2, IDH3A, MPI, HNRNPF, LARS2, NDUFB5, ING1, MPRIP, HNRNPR, WRNIP1, PPM1L, SLC43A2, IFT54, CCDC25, EXT2, SETD6, CLPB, TMEM11, MED28, CACUL1, RAB11A, CTC1, NEFL, NUP37, MTAP, SLC25A24, TSPAN14, ARIH1, ANXA11, RGS17, SAR1B, EIF5, LSM6, N4BP2L2, OLA1, SERBP1, CNDP2, SEC63, DHX36, COX18, LRRC57, SPRING1, VCL, COMMD9, WDR7, STAU2, SMIM13, PACS2, LTB4R, AQR, HM13, EPN1, RIC3, BCLAF1, LAMP1, MIEF2, ATP1B1, ZNF791, YPEL5, TMEM106B, COPS8, UBE2B, MGAT1, CNOT6L, SLC33A1, SNRPN, FGF13, ST3GAL6, SAR1A, YIPF5, NDUFAF4, MON2, SSR3, PBX1, GATAD2B, PSMC1, GSPT1, RAB1A, ZPR1, NDUFA10, ZNF43, HEBP2, TIMELESS, ADAMTS1, RNF7, TGFBR1, RELT, SP3, SRP14, WWC1, ST8SIA5, SMARCC2, CEP15, AGAP2, RPL29, NCK1, ZNF276, TBC1D16, PRXL2A, PPP3CB, MPLKIP, ZNF830, WDR76, LSM5, FBXL5, TPT1, DNMT3A, MAPKAP1, FXN, CARHSP1, REPS1, TIMP2, RABGGTB, TMCO1, KAT6B, NEK9, TIMM13, ERBIN, TMEM248, IST1, CD59, SLC35A5, SLC3A2, CEP78, ME2, NUDT4, ARID1B, TMEM18, EMG1, KRIT1, NREP, FBXO45, NQO2, GUF1, RBBP4, WDR26, CYFIP1, RPP14, UCK2, SCAF11

Column: mmc4.xlsx-Table_S3-Unnamed_17
Genes (201): SETD6, CLPB, TSPAN14, NDUFB5, FBXL5, OARD1, MAPKAP1, ZNF276, ZNF207, CC2D1B, TPT1, SMARCC2, SSR3, LMBR1, REPS1, MPI, MPRIP, MYL9, EMG1, SLC35A3, ME2, MED28, MTAP, WAC, WWC1, FXR1, SPATS2L, PSMC1, RPP14, MIEF2, ARID1B, ATP5MC3, YPEL5, ZNF43, NUDT4, SPRING1, SCAF11, GSTO2, ATP1B1, ARIH1, CARHSP1, ANAPC7, EPN1, CD59, DHX36, MORF4L1, PEX26, FGF13, PPP3CB, AQR, SLC3A2, NREP, WDR76, ZPR1, GATAD2B, SLC43A2, ZNF830, SEC63, FOXP4, RAB1A, YIPF5, ERBIN, RIC3, SLC33A1, CEP15, DST, TMEM106B, CCDC25, ST3GAL6, FXN, FBXO45, ANXA11, LARS2, SRP14, RER1, DLG1, UCHL5, COPS8, LAMP1, SNRPN, LAMTOR3, RAB11A, RABGGTB, IFT54, RBBP4, LSM5, SMAD2, TIMELESS, COMMD9, CEP78, DNMT3A, ZNF791, RNF7, RAB5B, MPLKIP, EIF5, ANP32A, PSEN1, SLC25A24, ARNT, NLN, NEK9, HEBP2, LRRC57, CTC1, TGFBR1, HNRNPF, SAR1A, ZNF639, TMCO1, CMC2, SP3, LMAN2, CNDP2, VWA1, NDUFA10, PHF23, STAG2, PFKM, EMC10, WDR7, MANSC1, TMEM59, ACO1, CACUL1, UCK2, COX18, NQO2, PRXL2A, ARPP19, ING1, NDUFA9, ST8SIA5, VCL, TIMP2, TMEM11, DMAC2L, UBE2B, NUP37, PACS2, PPM1L, UBE3A, ATP5MG, ADAMTS1, TMEM248, SLC35A5, TMEM18, IDH3A, TGIF1, TNFAIP8, AGAP2, PBX1, NCK1, EIF3H, PCNX4, KAT6B, NDUFAF4, WDR26, NEFL, ADAM10, LTB4R, ZMIZ2, MTHFD2, LSM6, SMIM13, SERBP1, LITAF, CNOT6L, GSPT1, CYFIP1, N4BP2L2, BCLAF1, TMEM97, HNRNPC, BTD, SAR1B, PLXDC2, STAU2, TBC1D16, HNRNPR, MGAT1, KRIT1, TIMM13, EXT2, IST1, GUF1, NBPF9, RGS17, OLA1, MON2, WRNIP1, MECP2, VPS35, TBPL1, HM13, RAN, RELT, MCF2L, RPL29, SRI, SNRPG

Column: mmc6.xlsx-Table_S5-Table_S5_Dynamic_RNA_localization_during_hESC_differentiation
Genes (363): MBD5, ARHGAP35, SAMD1, ADAM15, XCL1, METTL18, RPL38, ATG2B, CSGALNACT2, PET117, ENTPD7, ANAPC2, EMC2, RASA2, GPR137C, WDR18, UBE3C, UBE2J2, IFT74, PEX39, VTA1, CENPL, RAB3IP, ZNF786, PSMA7, PTDSS2, MKI67, SMU1, C1D, L3HYPDH, EDC4, MREG, ERGIC2, FAM120C, ZBTB17, CTNNBL1, CLDN15, CNIH1, FSTL3, H3C10, UBE2Z, LMAN2L, SDHAF1, PPWD1, ADCK2, PHC3, DMWD, SLC35A2, PEX2, RPL30, LZTS2, CBLL1, YRDC, SLC44A5, DZIP1, BLCAP, SEC23B, CTU1, CCNT2, ZNF480, RNF123, FAM111A, MMGT1, FAAH2, NT5C, ACAP3, OXA1L, EXOC3, CEP15, NR1H3, RPS15A, CREBL2, SLX4IP, KHSRP, DNTTIP1, TBC1D15, SAMD12, ATIC, PLAC9, VDAC3, UHMK1, PTPN23, ZNF490, ZNF543, AREL1, ZCCHC9, ALDH1A3, XNDC1N, CCDC124, SRSF3, ANTXR1, MTERF4, ASB1, PRKACB, TSPAN3, UBE2I, CCNG1, SCFD1, FYCO1, RAD52, ZW10, DEPDC1, MED18, CASP8AP2, EIF3G, TRIM32, PSMC2, CPSF3, RNF13, CANX, OSBPL8, STX1A, SPATA6, ZNF768, ASNSD1, POFUT3, EEF1A2, BBIP1, DDX3X, GRK6, CEP76, RECQL5, CABIN1, ZNF76, LLPH, CRLF3, TNFRSF25, TSPO, ETF1, MTRF1L, BRCA2, BCL10, ZNF221, RPL35, ZNF217, FUT9, CYTH1, ARMC5, TTC9C, MAP4K2, UAP1L1, SDF2, TUBGCP6, VTI1B, ZBTB37, RWDD4, COQ5, MOCS3, LEPROTL1, AOC2, SPPL2B, ATG16L1, ZNF75D, ZNF282, H2AC14, ZBTB21, CCDC85B, HNRNPDL, BCLAF3, EIF2S1, PRX, IFFO1, PPP4R3A, MNT, TSLIG1, POLR2B, PACS2, NDUFAF6, MAEA, CIC, KCNH8, API5, SPATA25, LMNB1, KATNAL1, ANKRD26, DDX19A, NAP1L5, TAFAZZIN, MRPL10, BAG6, SAC3D1, LOC102724200, ATAD2B, PPP2R5E, SPINK5, MAP3K4, ISCA1, SH3BP5L, RABL6, ATG3, KCTD13, DDX28, CSNK1G3, NUP133, TRIM23, NSMCE1, CHMP7, LEMD1, ELK1, RALGPS2, HECTD4, ZNF211, CDK13, ZNF790, FUBP3, HSP90AA1, PHTF2, RAPGEF6, TEX9, DHX29, MTMR2, FLYWCH2, AAR2, ZC3H3, MYL5, SNX33, BDP1, CLDND1, PCOLCE, PNMA1, PHYKPL, MTM1, AMBRA1, TRMT2A, ZC3HAV1L, HARBI1, GSDMB, RHEB, WWP2, POGZ, CHMP2B, UBE2E3, NFATC1, DNM2, PEX7, STEEP1, EYA3, PDE3B, SMIM15, ZNF778, CLASRP, C1orf35, GNRH1, MED25, RCCD1, NEURL2, CWC25, PKN3, SH3GL2, ARHGAP12, CNTF, FAM220A, POMT2, TNKS, GATAD2B, CHTF18, RAC1, RALGAPB, CUL3, KRABD3, SRP68, ZFTA, USE1, PGBD1, MAGOH, NAA20, ACP1, ABHD12, HMGCS1, PRPSAP2, GTF2E2, DDOST, CENPP, PTGES2, STK26, RPL9, STAMBP, LYSMD2, ZNF154, PHAF1, TUG1, TTC14, SRRD, COX6A1, H2AC8, PLEKHG5, MTF1, RBM41, TAS2R5, MED30, MEDAG, LIX1L, PXMP2, ZNF726, UCHL5, PLA2G6, RPS15, COX15, UBE2Q1, RNF181, PAXX, CCDC142, ZNF234, RTRAF, ZDHHC14, CCDC88C, RLIG1, TSLIG3B, COX8A, DCLRE1B, ZNF570, TMEM240, DRC4, BCL2L13, FAM185A, AASDHPPT, GLYR1, CREB1, GPHN, UBLCP1, RECK, SLC22A31, MIB2, ZNF302, TMEM18, C11orf68, SMPD2, NUP43, AGO2, WDR45B, RPS16, HMCES, PSMB3, H4C5, ZNF511, YY1AP1, CCDC12, CIAO1, LRRC14, TPGS1, TRAPPC6B, BCLAF1, RCE1, ZNF677, ST7L, CCP110, ZNF35, PSMD14, TRMT13, UBE3D, NCAPH2, ZKSCAN3, PPP6R1, TIFA, ZFAT, NBPF11, ZCRB1, HEATR5A, ZNF414, IGFBP4, NANP, THAP10

Column: mmc6.xlsx-Table_S5-Unnamed_1
Genes (362): LEMD1, CUL3, SEC23B, SCFD1, PLAC9, NEURL2, CCDC124, RALGAPB, SLC22A31, MMGT1, MYL5, TMEM18, IGFBP4, CYTH1, ANKRD26, GSDMB, SDF2, ZFTA, KHSRP, PPWD1, L3HYPDH, LYSMD2, BDP1, SNX33, RAB3IP, FAM185A, ASB1, ZCCHC9, VTA1, PXMP2, TAS2R5, ELK1, UHMK1, SH3BP5L, EYA3, PPP6R1, RALGPS2, FLYWCH2, DMWD, NR1H3, UBE2J2, MED18, PSMD14, TBC1D15, TRAPPC6B, NCAPH2, HECTD4, ZNF211, DDX3X, BCL10, WWP2, UAP1L1, PLA2G6, ENTPD7, RABL6, ZNF414, ERGIC2, DNM2, PCOLCE, LMAN2L, PRPSAP2, KRABD3, DDX28, CCNG1, TUBGCP6, BCLAF1, THAP10, NUP133, TRMT2A, PTDSS2, XCL1, PRX, CBLL1, PRKACB, PHAF1, TSPAN3, GPR137C, AAR2, TSPO, COX15, FAM111A, CWC25, C11orf68, SH3GL2, PET117, CABIN1, RAC1, TSLIG1, RASA2, LZTS2, TRMT13, SPATA6, SAC3D1, PHC3, CCP110, ARHGAP12, CEP15, CHTF18, MTMR2, UBE2E3, ALDH1A3, ADAM15, FSTL3, CSNK1G3, AOC2, DDOST, ARHGAP35, TRIM32, ST7L, NANP, ANTXR1, DEPDC1, CPSF3, RAPGEF6, MAP4K2, CREBL2, EMC2, NBPF11, TPGS1, PTPN23, SPINK5, UBE3D, RTRAF, PEX2, TTC9C, RPL30, TSLIG3B, FAM220A, STAMBP, UBLCP1, MKI67, AMBRA1, MOCS3, ETF1, CEP76, POGZ, LRRC14, RECQL5, ACP1, MAEA, CHMP2B, ZBTB21, COQ5, EIF3G, C1D, VTI1B, CLDND1, ZNF778, RPL38, GTF2E2, PGBD1, FUBP3, CCDC88C, SMIM15, MED25, BCL2L13, ZC3HAV1L, RPS16, COX6A1, IFT74, CANX, H2AC18, SPATA25, RCCD1, PEX7, ARMC5, PPP2R5E, ZC3H3, POMT2, PPP4R3A, KCNH8, MTRF1L, HMGCS1, CENPP, CLASRP, F8A1, SMPD2, ZNF217, ZCRB1, ATG2B, CNTF, TTC14, SRSF3, ATAD2B, ABHD12, EDC4, ZDHHC14, UBE3C, ASNSD1, OSBPL8, PAXX, ATG3, FUT9, ZNF76, NT5C, RPL9, NAP1L5, RNF123, LLPH, ZNF35, SRRD, GLYR1, BAG6, HEATR5A, RHEB, ZNF75D, PDE3B, NUP43, API5, SRP68, PSMB3, SPPL2B, MAP3K4, UCHL5, SLC35A2, POLR2B, ZBTB17, FAAH2, HSP90AA1, UBE2Q1, HNRNPDL, EXOC3, ANAPC2, ZNF543, CNIH1, MNT, RPS15, TIFA, CCNT2, ATG16L1, KCTD13, HARBI1, HMCES, ACAP3, MRPL10, SAMD12, ZNF511, AASDHPPT, ZNF234, NAA20, DNTTIP1, TNFRSF25, RPS15A, ZNF154, LIX1L, CHMP7, CASP8AP2, ZNF768, DDX19A, CSGALNACT2, ZFAT, ZNF786, SDHAF1, METTL18, ISCA1, CCDC142, GNRH1, DZIP1, CLDN15, ZNF677, YRDC, RCE1, SLX4IP, DCLRE1B, CCDC12, BRCA2, VDAC3, PEX39, RPL35, PTGES2, MBD5, BLCAP, OXA1L, PSMA7, GRK6, MTF1, TEX9, AGO2, AREL1, ZNF490, MAGOH, MREG, LMNB1, ZW10, TMEM240, COX8A, MTERF4, YY1AP1, ZNF302, SMU1, RNF181, STEEP1, ZNF282, SLC44A5, SAMD1, MTM1, MEDAG, GPHN, CREB1, ADCK2, USE1, FYCO1, H2AC14, STK26, RNF13, BBIP1, H3C10, RECK, ATIC, ZKSCAN3, TNKS, GATAD2B, PNMA1, POFUT3, RWDD4, CENPL, CRLF3, NDUFAF6, RAD52, H4C5, CCDC85B, ZNF726, RLIG1, CTU1, ZBTB37, CTNNBL1, RBM41, EEF1A2, PHYKPL, PSMC2, MED30, CDK13, WDR45B, IFFO1, NSMCE1, H2AC8, TRIM23, TUG1, ZNF790, MIB2, PACS2, WDR18, PLEKHG5, PKN3, PHTF2, CIC, UBE2I, NFATC1, C1orf35, EIF2S1, DRC4, BCLAF3, STX1A, UBE2Z, ZNF221, CIAO1, ZNF480, FAM120C, KATNAL1, DHX29, LEPROTL1, ZNF570

Column: mmc7.xlsx-Table_S6-Table_S6_Dynamic_localization_of_self-renewal_and_developmental_RNAs_during_hESC_differentiation; mmc7.xlsx-Table_S6-Unnamed_1
Genes (29): MBD2, KLF5, TERF1, DNMT3B, GDF3, CNOT3, TFCP2L1, TUG1, EZH2, CNOT1, BACH1, MYC, DPPA4, SMAD3, GABRB3, TCF3, SALL4, LIN28A, NR5A2, SMAD1, PRDM14, UTF1, REST, STAT3, SMAD2, KLF4, POU5F1, NODAL, KLF2

Column: mmc7.xlsx-Table_S6-Unnamed_22; mmc7.xlsx-Table_S6-Unnamed_23
Genes (32): BCL3, FGF1, TFAP2C, MIXL1, FGF4, THSD7A, HAND1, CHRD, MESP1, BMP1, NDE1, BMP4, MEGF8, CTNND2, GATA3, SHB, BIK, BMP2, DKK3, FGF8, FOXC1, ZFPM1, CITED2, GATA6, LGR4, GATA2, FGF18, EFNB2, BMP6, GAS7, SOX17, GAS1
